Paper: PMC10524420
Gene lists read by software from the paper's tables and supplementary files (Rummagene). Names were converted to human gene symbols, whatever the organism studied; row order is not kept.

Column: v319.xml-TABLE_III-Unnamed_2
Genes (26): IL18RAP BID IL15RA ADAMTS4 COL9A1 VDR CALM1 THBS2 MT-CO2 APOE COL1A1 GDF5 BMP4 FGFR1 ADAMTS5 GDF2 KIAA1217 IL1A CILP VKORC1 RUNX2 COL6A1 COL9A3 COL11A2 COL11A1 MMP9
